Paper: PMC10354373
Source: Rummagene, which extracts columns of genes from supplementary tables. Genes are given as human symbols even where the study used another organism, and not in the table's order.

Column: v1.xml-Table_1-Gene
Genes (17): NLGN4X, KIRREL3, PCDH19, SHANK3, CASK, CDH18, CDK5R1, NRCAM, CNTN4, CDH15, PCDH9, CNTN3, NRXN1, NLGN3, L1CAM, PCDH10, CNTNAP2
